Paper: PMC12381614
Gene lists read by software from the paper's tables and supplementary files (Rummagene). Names were converted to human gene symbols, whatever the organism studied; row order is not kept.

Column: OBY-33-1802-s001.docx-1-Nearest_Gene
Genes (86): ABO, ACSL1, ADAMTS9, ADCY5, ANK1, ANKRD55, APOE, ASB3, ATP8B2, BCAR1, BCL11A, C2CD4A, CCDC85A, CCND2, CDKAL1, CENPW, CILP2, CMIP, DGKB, DMRTA1, DNER, DUSP8, FAF1, FTO, GCC1, GCK, GCKR, GIPR, GLIS3, GLP2R, GPSM1, GRB14, GRK5, HLA-B, HMG20A, HMGA2, HNF4A, HSD17B12, IGF2BP2, INAFM2, INS-IGF2, JAZF1, KCNJ11, KCNQ1, KLF14, KLHL42, LAMA1, LPP, MACF1, MAEA, MC4R, MNX1, MPHOSPH9, MTNR1B, NRXN3, PAM, PAX4, PEPD, PLEKHA1, PPARG, PRC1, PROX1, PSMD6, RBMS1, SGCG, SINHCAF, SLC30A8, SPRY2, SRR, ST6GAL1, TBC1D4, TCF7L2, THADA, TLE1, TLE4, TMEM154, TMEM163, TP53INP1, UBE2E2, VPS26A, WFS1, ZBED3, ZFAND3, ZFAND6, ZMIZ1, ZZEF1
